Source: Rummagene, which extracts columns of genes from supplementary tables. Genes are given as human symbols even where the study used another organism, and not in the table's order.

Genes (8): ACTN3, APC, FGFR4, PDX1, IL4R, TYR, EHBP1, TP53
Column: pat-2024-0091-0005-538705.nxml-Table_1-Gene

Paper: PMC11449193
